Paper: PMC12240862 (part 2 of 5)
Source: Rummagene, which extracts columns of genes from supplementary tables. Genes are given as human symbols even where the study used another organism, and not in the table's order.

Column: 41380_2025_2932_MOESM2_ESM.xlsx-Table_S27-Supplementary_Table_27_Genes_mapped_to_candidate_SNPs_within_genomic_loci_for_depression_conditioned_on_fractional_anisotropy_FA
Genes (516): AAAS, ABCD4, ABHD5, ACO2, ACP2, ACTR1A, ACYP1, ADAMTS17, ADCY2, AFAP1, AGBL2, AGBL4, AGPAT4, ALG10, ALG10B, AMIGO3, AMT, ANKK1, ANO10, APEH, APH1B, APLNR, APOBEC3C, AQP10, ARAP3, AREL1, ARFGAP2, ARFGEF2, ARHGAP9, ARIH2, ARL14EP, AS3MT, ASCC3, ASXL3, ATF7, ATF7-NPFF, ATL3, ATP23, ATP5MC2, ATP5MJ, ATP5MK, ATP5PO, ATRIP, BAD, BAG5, BCAT1, BCO2, BEND5, BLTP1, BORCS7, BPTF, BSN, C17orf58, C18orf54, C3orf62, CACNA1C, CACNA2D3, CALCOCO1, CALHM1, CALHM2, CAMKV, CAMP, CATSPERZ, CBX5, CCDC121, CCDC134, CCDC32, CCDC51, CCDC71, CCDC73, CCDC88B, CDC25A, CDC42BPG, CDH9, CELF4, CELSR3, CFAP299, CFAP90, CHAF1B, CHRM1, CHSY1, CIAO2A, CIMIP7, CIRSR, CKB, CLP1, CNOT12, CNTF, COA8, COMMD7, COXFA4L2, CPNE8, CRB1, CREB1, CSDC2, CSE1L, CSKMT, CSTPP1, CTNND1, CYB561D2, CYP17A1, CYP2D6, DAG1, DAGLA, DALRD3, DAPK2, DCC, DCP1B, DDB2, DDX27, DENND1B, DENND4B, DEPDC1B, DESI1, DIAPH3, DIMT1, DLST, DNAJB7, DNAJC4, DOK2, DRD2, DTX4, DUSP7, DYRK1A, EEF1AKMT3, EEF1B2, EEF1G, EFNA5, EIF2B2, EIF3M, EIF4E2, ELAVL4, EP300, ERCC6L2, ERCC8, ESPL1, ESR1, ESRRA, ETNK1, EXOSC7, EYS, FADS1, FADS2, FADS3, FAM111A, FAM120A, FAM120AOS, FAM180B, FAM228B, FANCC, FASTKD2, FASTKD3, FAU, FBXL22, FBXO34, FCF1, FEN1, FERMT3, FES, FKBP4, FLRT1, FNDC4, FOXP2, FURIN, GABRA1, GABRA6, GASK1A, GCA, GCKR, GIGYF2, GLYATL1, GLYATL2, GLYCTK, GMPPB, GNAI2, GNAT1, GNL3, GPN1, GPR137, GPR155, GPR62, GPR84, GPX1, HABP4, HAX1, HEMK1, HERC1, HNRNPA1, HOXC4, HYAL2, HYAL3, IDO1, IFT172, IGSF9B, IHO1, IL20RB, IMPDH2, INA, INHBE, INKA1, INPP5D, INTS3, IP6K1, IP6K2, IPO11, ISCA2, ITIH1, ITIH3, ITIH4, ITSN1, IVD, JTB, KBTBD4, KCNG2, KCNH7, KIAA1143, KIF15, KIF26A, KIF2A, KIF3B, KLC1, KLF7, KLHDC8B, KNL1, KNSTRN, KPNA2, KY, L3MBTL2, LAMB2, LBHD1, LGSN, LPXN, LRFN5, LRP4, LTBP2, MACROD1, MAD1L1, MADD, MAML3, MAN2A1, MAP3K12, MARK2, MARK3, MBD5, MCHR1, MDGA1, MDGA2, MDH1B, MED19, MEGF11, MEI1, METTL15, METTL9, MIEF1, MLH3, MON1A, MPV17, MRM2, MRPL33, MRPL49, MSL2, MST1, MST1R, MTA2, MTCH2, MTRR, MUSTN1, MYRF, NAA11, NAA15, NAA40, NAA80, NAGA, NCAM1, NCKIPSD, NCOA3, NDUFAF2, NDUFAF3, NDUFC1, NDUFS1, NEGR1, NEK4, NEK9, NGEF, NICN1, NME6, NOL4, NOL4L, NPC2, NPFF, NPRL2, NR1H3, NRBP1, NRDC, NT5C2, NT5DC2, NUDT1, OLA1, OR5AK2, OTX1, P4HTM, PACRG, PATL1, PAX5, PCCB, PCDHA1, PCDHA2, PCDHA4, PCDHA5, PCDHA7, PCDHA8, PCDHA9, PCDHAC1, PCDHGA1, PCDHGA2, PCDHGC4, PCDHGC5, PCGF6, PDCD11, PDCD7, PFDN5, PGF, PGPEP1, PHF5A, PLCB3, PLCL2, PLET1, PLXNB1, PMM1, POLI, POLR3H, PPM1M, PPP1CB, PPP1R14B, PPP2R3A, PRDX5, PREX1, PRKAR2A, PRKN, PSEN1, PSMG1, PTCH1, PTPN23, PTPRD, PTPRJ, PYGO2, QARS1, QKI, QRICH1, QSER1, RAB13, RAB27B, RAB8B, RAD51, RANGAP1, RAPSN, RASSF1, RBKS, RBM5, RBM6, RBX1, RFT1, RHOA, RMDN3, RNF114, RNF123, RPEL1, RPS6KA4, RPS6KL1, RTF1, RTN3, S100A2, SCGB1D4, SCOC, SCRN3, SDK1, SELENOH, SELENOS, SEMA3F, SEMA6D, SERPING1, SF3B6, SFMBT1, SFXN2, SGSM3, SH3BP4, SIPA1, SLC22A12, SLC25A17, SLC25A2, SLC26A6, SLC27A3, SLC35G2, SLC39A13, SLC43A1, SLC4A1AP, SLC61A1, SLC68A1, SLC71A2, SMAD6, SMUG1, SNORC, SNRK, SNRPA1, SNU13, SNX1, SORCS3, SP1, SP7, SPATA31H1, SPG21, SPINDOC, ST13, STAG1, STARD6, STAT6, STAU1, STIMATE, STIMATE-MUSTN1, SUFU, SULF2, TAF6L, TAF7, TARBP2, TCAIM, TCF4, TCTA, TDRD9, TEF, TGM4, TIGD1, TIMM10, TM9SF4, TMA7, TMED10, TMEM115, TMEM179B, TMEM184A, TMEM223, TMEM258, TMPRSS5, TMX2, TNFRSF13C, TOB2, TOPAZ1, TP53RK, TPM1, TPM3, TRAIP, TREX1, TRIM8, TRMT112, TRMT61A, TRMT61B, TSFM, TSPAN9, TTC12, TTYH3, TUSC2, TXNL1, UBA7, UBAP2L, UBE2V1, UBXN1, UQCC3, UQCC5, UQCRC1, USP19, USP28, USP3, USP4, VPS18, VPS26C, VRK1, VRTN, WBP1L, WBP2NL, WDPCP, WDR43, WDR6, WDR7, WDR74, WDR82, WT1, XPNPEP3, XPO7, XRCC3, XRCC6, ZBTB16, ZBTB5, ZC2HC1C, ZC3H7B, ZCCHC7, ZDBF2, ZDHHC3, ZDHHC5, ZFP91, ZFYVE19, ZFYVE21, ZKSCAN7, ZMYND10, ZMYND8, ZNF197, ZNF35, ZNF445, ZNF501, ZNF502, ZNF512, ZNF589, ZNF608, ZNF660, ZNF852, ZNFX1, ZNHIT2, ZSWIM6, ZW10

Column: 41380_2025_2932_MOESM2_ESM.xlsx-Table_S27-Unnamed_1
Genes (513): AAAS, ABCD4, ABHD5, ACO2, ACP2, ACTR1A, ACYP1, ADAMTS17, ADCY2, AFAP1, AGBL2, AGBL4, AGPAT4, ALG10, ALG10B, AMIGO3, AMT, ANKK1, ANO10, APEH, APH1B, APLNR, APOBEC3C, AQP10, ARAP3, AREL1, ARFGAP2, ARFGEF2, ARHGAP9, ARIH2, ARL14EP, AS3MT, ASCC3, ASXL3, ATF7, ATL3, ATP23, ATP5MC2, ATP5MJ, ATP5MK, ATP5PO, ATRIP, BAD, BAG5, BCAT1, BCO2, BEND5, BLTP1, BORCS7, BPTF, BSN, C17orf58, C18orf54, C3orf62, CACNA1C, CACNA2D3, CALCOCO1, CALHM1, CALHM2, CAMKV, CAMP, CATSPERZ, CBX5, CCDC121, CCDC134, CCDC32, CCDC51, CCDC71, CCDC73, CCDC88B, CDC25A, CDC42BPG, CDH9, CELF4, CELSR3, CFAP299, CFAP90, CHAF1B, CHRM1, CHSY1, CIAO2A, CIMIP7, CIRSR, CKB, CLP1, CNOT12, CNTF, COA8, COMMD7, COXFA4L2, CPNE8, CRB1, CREB1, CSDC2, CSE1L, CSKMT, CSTPP1, CTNND1, CYB561D2, CYP17A1, CYP2D6, DAG1, DAGLA, DALRD3, DAPK2, DCC, DCP1A, DCP1B, DDB2, DDX27, DENND1B, DENND4B, DEPDC1B, DESI1, DIAPH3, DIMT1, DLST, DNAJB7, DNAJC4, DOK2, DRD2, DTX4, DUSP7, DYRK1A, EEF1AKMT3, EEF1B2, EEF1G, EFNA5, EIF2B2, EIF3M, EIF4E2, ELAVL4, EP300, ERCC6L2, ERCC8, ESPL1, ESR1, ESRRA, ETNK1, EXOSC7, EYS, FADS1, FADS2, FADS3, FAM111A, FAM120A, FAM120AOS, FAM180B, FAM228B, FANCC, FASTKD2, FASTKD3, FAU, FBXL22, FBXO34, FCF1, FEN1, FERMT3, FES, FKBP4, FLRT1, FNDC4, FOXP2, FURIN, GABRA1, GABRA6, GASK1A, GCA, GCKR, GIGYF2, GLYATL1, GLYATL2, GLYCTK, GMPPB, GNAI2, GNAT1, GNL3, GPN1, GPR137, GPR155, GPR62, GPR84, GPX1, HABP4, HAX1, HEMK1, HERC1, HNRNPA1, HOXC4, HYAL2, HYAL3, IDO1, IFT172, IGSF9B, IHO1, IL20RB, IMPDH2, INA, INHBE, INKA1, INPP5D, INTS3, IP6K1, IP6K2, IPO11, ISCA2, ITIH1, ITIH3, ITIH4, ITSN1, IVD, JTB, KBTBD4, KCNG2, KCNH7, KIAA1143, KIF15, KIF26A, KIF2A, KIF3B, KLC1, KLF7, KLHDC8B, KNL1, KNSTRN, KPNA2, KY, L3MBTL2, LAMB2, LGSN, LPXN, LRFN5, LRP4, LTBP2, MACROD1, MAD1L1, MADD, MAML3, MAN2A1, MAP3K12, MARK2, MARK3, MBD5, MCHR1, MDGA1, MDGA2, MDH1B, MED19, MEGF11, MEI1, METTL15, METTL9, MIEF1, MLH3, MON1A, MPV17, MRM2, MRPL33, MRPL49, MSL2, MST1, MST1R, MTA2, MTCH2, MTRR, MUSTN1, MYRF, NAA11, NAA15, NAA40, NAGA, NCAM1, NCKIPSD, NCOA3, NDUFAF2, NDUFAF3, NDUFC1, NDUFS1, NEGR1, NEK4, NEK9, NGEF, NICN1, NME6, NOL4, NOL4L, NPC2, NPFF, NPRL2, NR1H3, NRBP1, NRDC, NT5C2, NT5DC2, NUDT1, OLA1, OR5AK2, OTX1, P4HTM, PACRG, PATL1, PAX5, PCCB, PCDHA1, PCDHA2, PCDHA4, PCDHA5, PCDHA7, PCDHA8, PCDHA9, PCDHAC1, PCDHGA1, PCDHGA2, PCDHGC4, PCDHGC5, PCGF6, PDCD11, PDCD7, PFDN5, PGF, PGPEP1, PHF5A, PLCB3, PLCL2, PLET1, PLXNB1, PMM1, POLI, POLR3H, PPM1M, PPP1CB, PPP1R14B, PPP2R3A, PRDX5, PREX1, PRKAR2A, PRKN, PSEN1, PSMG1, PTCH1, PTPN23, PTPRD, PTPRJ, PYGO2, QKI, QRICH1, QSER1, RAB13, RAB27B, RAB8B, RAD51, RANGAP1, RAPSN, RASSF1, RBKS, RBM5, RBM6, RBX1, RFT1, RHOA, RMDN3, RNF114, RNF123, RPEL1, RPS6KA4, RPS6KL1, RTF1, RTN3, S100A2, SCGB1D4, SCOC, SCRN3, SDK1, SELENOH, SELENOS, SEMA3F, SEMA6D, SERPING1, SF3B6, SFMBT1, SFXN2, SGSM3, SH3BP4, SIPA1, SLC22A12, SLC25A17, SLC25A2, SLC26A6, SLC27A3, SLC35G2, SLC39A13, SLC43A1, SLC4A1AP, SLC61A1, SLC68A1, SLC71A2, SMAD6, SMUG1, SNORC, SNRK, SNRPA1, SNU13, SNX1, SORCS3, SP1, SP7, SPATA31H1, SPG21, SPINDOC, ST13, STAG1, STARD6, STAT6, STAU1, STIMATE, STIMATE-MUSTN1, SUFU, SULF2, TAF6L, TAF7, TARBP2, TCAIM, TCF4, TCTA, TDRD9, TEF, TGM4, TIGD1, TIMM10, TM9SF4, TMA7, TMED10, TMEM115, TMEM179B, TMEM184A, TMEM223, TMEM258, TMPRSS5, TMX2, TNFRSF13C, TOB2, TOPAZ1, TP53RK, TPM1, TPM3, TRAIP, TREX1, TRIM8, TRMT112, TRMT61A, TRMT61B, TSFM, TSPAN9, TTC12, TTYH3, TUSC2, TXNL1, UBA7, UBAP2L, UBE2V1, UBXN1, UQCC3, UQCC5, UQCRC1, USP19, USP28, USP3, USP4, VPS18, VPS26C, VRK1, VRTN, WBP1L, WBP2NL, WDPCP, WDR43, WDR6, WDR7, WDR74, WDR82, WT1, XPNPEP3, XPO7, XRCC3, XRCC6, ZBTB16, ZBTB5, ZC2HC1C, ZC3H7B, ZCCHC7, ZDBF2, ZDHHC3, ZDHHC5, ZFP91, ZFYVE19, ZFYVE21, ZKSCAN7, ZMYND10, ZMYND8, ZNF197, ZNF35, ZNF445, ZNF501, ZNF502, ZNF512, ZNF589, ZNF608, ZNF660, ZNF852, ZNFX1, ZNHIT2, ZSWIM6, ZW10

Column: 41380_2025_2932_MOESM2_ESM.xlsx-Table_S28-Supplementary_Table_28_Genes_mapped_to_candidate_SNPs_within_genomic_loci_for_depression_conditioned_on_mean_diffusivity_MD
Genes (463): AAAS, ABCD4, ABHD5, ACO2, ACP2, ACYP1, ADAMTS17, ADCY2, AGBL2, AGPAT4, ALDH1A3, ALG10, ALG10B, AMIGO3, AMT, ANKK1, ANO10, APEH, APLNR, APOBEC3C, AQP10, ARAP3, AREL1, ARFGAP2, ARHGAP9, ARIH2, ARL14EP, ARPC5L, ASB7, ASCC3, ASXL3, ATF7, ATF7-NPFF, ATL3, ATP23, ATP5MC2, ATP5PO, ATRIP, BAD, BCAT1, BCO2, BPTF, BSN, C17orf58, C18orf54, C1QTNF4, C3orf62, CACNA2D3, CALCOCO1, CAMKV, CAMP, CATSPERZ, CBX5, CCDC121, CCDC134, CCDC188, CCDC32, CCDC51, CCDC71, CCDC73, CCDC88B, CDC42BPG, CDCA7, CDH9, CELF4, CELSR3, CFAP299, CFAP90, CHRM1, CHSY1, CIMIP7, CIRSR, CKAP5, CLP1, CNOT12, CNTF, COMMD7, COXFA4L2, CPNE8, CREB1, CSDC2, CSE1L, CSKMT, CSTPP1, CTNND1, CYB561D2, CYP2D6, DAG1, DAGLA, DALRD3, DCC, DDB2, DENND4B, DEPDC1B, DESI1, DIAPH3, DIMT1, DLST, DNAJB7, DOK2, DRD2, DTX4, DUSP7, EEF1AKMT3, EEF1B2, EEF1G, EIF2B2, EIF3M, EIF4E2, EP300, ERCC6L2, ESPL1, ESR1, ESRRA, ETNK1, EXOSC7, EYS, FADS1, FADS2, FADS3, FAM111A, FAM120A, FAM120AOS, FAM180B, FAM228B, FANCC, FASTKD2, FASTKD3, FAU, FBXO34, FCF1, FCN1, FEN1, FERMT3, FES, FLRT1, FNDC4, FURIN, GABRA1, GAPVD1, GASK1A, GCKR, GIGYF2, GLYATL1, GLYATL2, GLYCTK, GMPPB, GNAI2, GNAT1, GNL3, GOLGA1, GPN1, GPR137, GPR155, GPR62, GPR84, GPX1, GRIA1, HABP4, HAX1, HEMK1, HNRNPA1, HOXC4, HYAL2, HYAL3, IFRD2, IFT172, IGSF9B, IHO1, IL20RB, IMPDH2, INHBE, INKA1, INPP5D, INTS3, IP6K1, IP6K2, IPO11, ISCA2, ITIH1, ITIH3, ITIH4, ITSN1, IVD, JTB, KBTBD4, KCNG2, KIAA1143, KIF15, KIF3B, KLF7, KLHDC8B, KLHL22, KNL1, KNSTRN, KPNA2, KY, L3MBTL2, LAMB2, LBHD1, LGSN, LINS1, LPXN, LRFN5, LRP4, LRRK1, LTBP2, LZTR1, MACROD1, MAD1L1, MADD, MAML3, MAP3K12, MARK2, MBD5, MCHR1, MDGA1, MDH1B, MED15, MED19, MEGF11, MEI1, METTL15, MIEF1, MLH3, MON1A, MPV17, MRM2, MRPL33, MRPL49, MSL2, MST1, MST1R, MTA2, MTCH2, MTRR, MUSTN1, MVB12B, MYRF, NAA11, NAA15, NAA40, NAA80, NAGA, NCAM1, NCKIPSD, NCOA3, NDUFAF3, NDUFC1, NDUFS1, NEGR1, NEK9, NGEF, NICN1, NINJ1, NME6, NOL4, NOL4L, NPC2, NPFF, NPRL2, NR1H3, NR6A1, NRBP1, NT5DC2, NUDT1, NUP160, OLA1, OLFML2A, OR5AK2, P4HTM, PACRG, PATL1, PAX5, PCCB, PCDHA1, PCDHA2, PCDHA4, PCDHA5, PCDHA7, PCDHA8, PCDHA9, PCDHAC1, PCDHGA1, PCDHGA2, PCDHGC4, PCDHGC5, PFDN5, PGF, PHF5A, PLCB3, PLCL2, PLET1, PLXNB1, PMM1, POLI, POLR3H, PPP1CB, PPP1R14B, PPP2R3A, PPP6C, PRDX5, PRKAR2A, PRKN, PSEN1, PTCH1, PTPN23, PTPRJ, PYGO2, QARS1, QKI, QRICH1, QSER1, RAB13, RAB27B, RABEPK, RAD51, RANGAP1, RAPSN, RASSF1, RBFOX1, RBKS, RBM5, RBM6, RBX1, RFT1, RHOA, RMDN3, RNF123, RPL35, RPS6KL1, RTF1, RTN3, S100A2, SCAI, SCGB1D4, SCOC, SCRN3, SDK1, SELENOH, SELENOS, SEMA3F, SEMA6D, SERPING1, SF3B6, SFMBT1, SGSM3, SH3BP4, SIPA1, SLC22A12, SLC25A17, SLC25A2, SLC26A6, SLC27A3, SLC35G2, SLC39A13, SLC43A1, SLC4A1AP, SLC61A1, SLC71A2, SMAD6, SMUG1, SNORC, SNRK, SNRPA1, SNU13, SORCS3, SP1, SP7, SP9, SPATA31H1, SPI1, SPINDOC, ST13, STAG1, STARD6, STAT6, STIMATE, STIMATE-MUSTN1, SULF2, TAF6L, TAF7, TARBP2, TCAIM, TCF4, TCTA, TEF, TGM4, TIGD1, TIMM10, TM2D3, TM9SF4, TMA7, TMED10, TMEM115, TMEM179B, TMEM184A, TMEM223, TMEM258, TMPRSS5, TMX2, TNFRSF13C, TOB2, TOPAZ1, TP53RK, TPM3, TRAIP, TREX1, TRMT112, TRMT61B, TSFM, TTC12, TTYH3, TUSC2, TXNL1, UBA7, UBAP2L, UBXN1, UQCC3, UQCC5, UQCRC1, USP19, USP28, USP4, VPS18, VRK1, VRTN, WBP2NL, WDR38, WDR43, WDR6, WDR7, WDR74, WT1, XPNPEP3, XPO7, XRCC6, ZBTB16, ZBTB5, ZC2HC1C, ZC3H7B, ZCCHC7, ZDBF2, ZDHHC3, ZDHHC5, ZFP91, ZFYVE19, ZKSCAN7, ZMYND10, ZMYND8, ZNF197, ZNF35, ZNF445, ZNF501, ZNF502, ZNF512, ZNF589, ZNF608, ZNF660, ZNF852, ZNHIT2, ZSWIM6, ZW10

Column: 41380_2025_2932_MOESM2_ESM.xlsx-Table_S28-Unnamed_1
Genes (459): AAAS, ABCD4, ABHD5, ACO2, ACP2, ACYP1, ADAMTS17, ADCY2, AGBL2, AGPAT4, ALDH1A3, ALG10, ALG10B, AMIGO3, AMT, ANKK1, ANO10, APEH, APLNR, APOBEC3C, AQP10, ARAP3, AREL1, ARFGAP2, ARHGAP9, ARIH2, ARL14EP, ARPC5L, ASB7, ASCC3, ASXL3, ATF7, ATL3, ATP23, ATP5MC2, ATP5PO, ATRIP, BAD, BCAT1, BCO2, BPTF, BSN, C17orf58, C18orf54, C1QTNF4, C3orf62, CACNA2D3, CALCOCO1, CAMKV, CAMP, CATSPERZ, CBX5, CCDC121, CCDC134, CCDC32, CCDC51, CCDC71, CCDC73, CCDC88B, CDC42BPG, CDCA7, CDH9, CELF4, CELSR3, CFAP299, CFAP90, CHRM1, CHSY1, CIMIP7, CIRSR, CKAP5, CLP1, CNOT12, CNTF, COMMD7, COXFA4L2, CPNE8, CREB1, CSDC2, CSE1L, CSKMT, CSTPP1, CTNND1, CYB561D2, CYP2D6, DAG1, DAGLA, DALRD3, DCC, DCP1A, DDB2, DENND4B, DEPDC1B, DESI1, DIAPH3, DIMT1, DLST, DNAJB7, DOK2, DRD2, DTX4, DUSP7, EEF1AKMT3, EEF1B2, EEF1G, EIF2B2, EIF3M, EIF4E2, EP300, ERCC6L2, ESPL1, ESR1, ESRRA, ETNK1, EXOSC7, EYS, FADS1, FADS2, FADS3, FAM111A, FAM120A, FAM120AOS, FAM180B, FAM228B, FANCC, FASTKD2, FASTKD3, FAU, FBXO34, FCF1, FCN1, FEN1, FERMT3, FES, FLRT1, FNDC4, FURIN, GABRA1, GAPVD1, GASK1A, GCKR, GIGYF2, GLYATL1, GLYATL2, GLYCTK, GMPPB, GNAI2, GNAT1, GNL3, GOLGA1, GPN1, GPR137, GPR155, GPR62, GPR84, GPX1, GRIA1, HABP4, HAX1, HEMK1, HNRNPA1, HOXC4, HYAL2, HYAL3, IFRD2, IFT172, IGSF9B, IHO1, IL20RB, IMPDH2, INHBE, INKA1, INPP5D, INTS3, IP6K1, IP6K2, IPO11, ISCA2, ITIH1, ITIH3, ITIH4, ITSN1, IVD, JTB, KBTBD4, KCNG2, KIAA1143, KIF15, KIF3B, KLF7, KLHDC8B, KLHL22, KNL1, KNSTRN, KPNA2, KY, L3MBTL2, LAMB2, LGSN, LINS1, LPXN, LRFN5, LRP4, LRRK1, LTBP2, LZTR1, MACROD1, MAD1L1, MADD, MAML3, MAP3K12, MARK2, MBD5, MCHR1, MDGA1, MDH1B, MED15, MED19, MEGF11, MEI1, METTL15, MIEF1, MLH3, MON1A, MPV17, MRM2, MRPL33, MRPL49, MSL2, MST1, MST1R, MTA2, MTCH2, MTRR, MUSTN1, MVB12B, MYRF, NAA11, NAA15, NAA40, NAGA, NCAM1, NCKIPSD, NCOA3, NDUFAF3, NDUFC1, NDUFS1, NEGR1, NEK9, NGEF, NICN1, NINJ1, NME6, NOL4, NOL4L, NPC2, NPFF, NPRL2, NR1H3, NR6A1, NRBP1, NT5DC2, NUDT1, NUP160, OLA1, OLFML2A, OR5AK2, P4HTM, PACRG, PATL1, PAX5, PCCB, PCDHA1, PCDHA2, PCDHA4, PCDHA5, PCDHA7, PCDHA8, PCDHA9, PCDHAC1, PCDHGA1, PCDHGA2, PCDHGC4, PCDHGC5, PFDN5, PGF, PHF5A, PLCB3, PLCL2, PLET1, PLXNB1, PMM1, POLI, POLR3H, PPP1CB, PPP1R14B, PPP2R3A, PPP6C, PRDX5, PRKAR2A, PRKN, PSEN1, PTCH1, PTPN23, PTPRJ, PYGO2, QKI, QRICH1, QSER1, RAB13, RAB27B, RABEPK, RAD51, RANGAP1, RAPSN, RASSF1, RBFOX1, RBKS, RBM5, RBM6, RBX1, RFT1, RHOA, RMDN3, RNF123, RPL35, RPS6KL1, RTF1, RTN3, S100A2, SCAI, SCGB1D4, SCOC, SCRN3, SDK1, SELENOH, SELENOS, SEMA3F, SEMA6D, SERPING1, SF3B6, SFMBT1, SGSM3, SH3BP4, SIPA1, SLC22A12, SLC25A17, SLC25A2, SLC26A6, SLC27A3, SLC35G2, SLC39A13, SLC43A1, SLC4A1AP, SLC61A1, SLC71A2, SMAD6, SMUG1, SNORC, SNRK, SNRPA1, SNU13, SORCS3, SP1, SP7, SP9, SPATA31H1, SPI1, SPINDOC, ST13, STAG1, STARD6, STAT6, STIMATE, STIMATE-MUSTN1, SULF2, TAF6L, TAF7, TARBP2, TCAIM, TCF4, TCTA, TEF, TGM4, TIGD1, TIMM10, TM2D3, TM9SF4, TMA7, TMED10, TMEM115, TMEM179B, TMEM184A, TMEM223, TMEM258, TMPRSS5, TMX2, TNFRSF13C, TOB2, TOPAZ1, TP53RK, TPM3, TRAIP, TREX1, TRMT112, TRMT61B, TSFM, TTC12, TTYH3, TUSC2, TXNL1, UBA7, UBAP2L, UBXN1, UQCC3, UQCC5, UQCRC1, USP19, USP28, USP4, VPS18, VRK1, VRTN, WBP2NL, WDR38, WDR43, WDR6, WDR7, WDR74, WT1, XPNPEP3, XPO7, XRCC6, ZBTB16, ZBTB5, ZC2HC1C, ZC3H7B, ZCCHC7, ZDBF2, ZDHHC3, ZDHHC5, ZFP91, ZFYVE19, ZKSCAN7, ZMYND10, ZMYND8, ZNF197, ZNF35, ZNF445, ZNF501, ZNF502, ZNF512, ZNF589, ZNF608, ZNF660, ZNF852, ZNHIT2, ZSWIM6, ZW10
